Paper: PMC12749303
Gene lists read by software from the paper's tables and supplementary files (Rummagene). Names were converted to human gene symbols, whatever the organism studied; row order is not kept.

Column: 41598_2025_29460_MOESM2_ESM.xlsx-ANOVA_significant-Genes; 41598_2025_29460_MOESM2_ESM.xlsx-averages-Genes; 41598_2025_29460_MOESM2_ESM.xlsx-C1-Genes; 41598_2025_29460_MOESM2_ESM.xlsx-C2-Genes; 41598_2025_29460_MOESM2_ESM.xlsx-C3-Genes; and 2 more
Genes (468): HSPE1, MLEC, ATP5F1A, HNRNPF, SMU1, ACTN4, PPP1R13L, RBM12, NAMPT, PWWP2A, MCM3, H4C16, PSIP1, KRT8, EFTUD2, PPIE, IQGAP1, AHNAK, PRDX4, U2AF2, CHTF18, AGPS, COL12A1, SERPINC1, ACTBL2, DKC1, DDX52, H2AC21, G6PD, DRAP1, PHB2, WDR12, DAZAP1, PARP1, DNAJA3, DUS3L, RPS25, MTREX, MCM2, COPG1, HADHA, DHX29, RBM7, SYNGR2, MDC1, PPP1R21, CCAR2, NOP2, PHB1, SUGP2, NFIB, CDC73, ORC1, TOMM20, STMN1, NSUN2, ITGB1, NUCLEOLIN, RPN1, CDH2, CMTM6, USP42, DUSP3, HIP1R, HSPD1, RBM6, ATL1, DDX1, PRKAA1, AURKB, H1-10, VIM, MCM6, ATP5F1B, YES1, XAB2, KIFC1, SEC24C, TKT, GPATCH4, TP53BP1, MYH9, H3-3B, H1-2, XRCC6, H1-1, KRT18, UBR7, EXOSC4, CKB, BAZ2A, DSN1, TIMELESS, PHGDH, COPB2, MDH2, UBE4A, GPATCH11, HSP90B1, CEP76, CMBL, APOE, ARFGAP1, TK1, RAB11B, GAR1, CTNNA1, COL1A1, RBMXL1, SNRPA, FLNA, TUFM, P4HB, RPLP0, GPHN, CUL4B, CAPZA1, SMC4, FHL2, CMAS, DDB1, P4HA2, RPS6, PDLIM4, DDX18, POP7, HSPA5, SNRNP70, PGRMC1, IRF2BPL, PGD, RRS1, KIF22, NAE1, GTF2B, ARVCF, ADAR, SMARCA2, IGF2R, CHCHD3, SLX4, EIF3B, C19orf53, TMED10, SFPQ, NCAPD2, RPS11, DIS3, H2AX, FDFT1, AP2A1, LMNA, COX6C, CTDSPL2, HSPA9, CDK11B, IRF2BP1, ECT2, B3GAT3, SEPTIN7, SND1, MACROH2A1, LRRC59, PSPC1, RRP1B, TLN1, EEF1D, NOP53, GLS, RAB35, NME1, DNTTIP2, OAT, METTL1, RPS7, NES, RPS3, DDX5, MRPL44, ANXA5, YBX1, SMC1B, PPP3R1, HNRNPA3, RACGAP1, PPME1, SRM, RSL1D1, IMPDH2, EXOC5, CHD4, RRM2B, NOMO1, GTF2E2, PES1, RPS4X, IDH3A, PLEC, ENO1, ITGA3, AK1, KIF2C, EXOSC10, LRPPRC, SGPL1, HSDL2, PRKDC, MRPL45, MKI67, EZHIP, ATP5ME, UTP6, PNN, DLAT, RRP9, NRDC, HMGCS1, TXNDC17, FUBP1, CDCA8, NUP210, H2BC26, RNPS1, MCM4, WDR18, RAN, HAT1, H2BC12, GTF3C1, ACSL3, POLR2K, BMS1, EIF4G2, HSD17B4, RFC2, VDAC3, ACLY, FARSB, THRAP3, GALNT2, CPSF1, ARPC4, MCM5, SMARCD1, AGL, SF3B1, MAGED2, AIMP1, UTP18, CAP1, ACAA2, HADHB, HLTF, PCNA, PABPC4, ATP5PO, MSN, NNT, RRP12, NOL8, SSR1, COPA, UBTF, RAC1, TUBA4A, SMTN, SNRPA1, ATP1A1, INCENP, CCN1, DDX21, RAB6A, DNMT1, MYO1C, PRDX1, TPM2, CTPS1, SSRP1, NCAPH, KIF23, DIABLO, UTP20, NONO, CS, EIF3G, CCT5, NOL6, HK1, SMC3, CSDE1, DDB2, PCMT1, SNRNP27, SUPT16H, SEPTIN9, TMEM97, SAMHD1, CLP1, ARCN1, COPB1, EIF3L, NUSAP1, SNU13, OCIAD1, SNAP29, PAPSS2, FASN, TIMCC, SIN3A, RRM2, MAK16, MEPCE, C11orf98, ESYT1, NOP58, CCND2, RRBP1, NR2C2, RPS19, NDUFB3, TOP3A, S100A10, CEBPZ, IFI16, WDHD1, VDAC1, FANCD2, NCAPG, NCKAP1, STOML2, MAP1B, NNMT, EIF3H, POLR1C, HEATR1, CSTF1, VDAC2, PABPC1, PAPSS1, CKAP4, TOP2A, APEX1, DHX9, UBA1, AGK, TPX2, MYL6, GTF2I, CFDP1, ATAD3A, TCEA1, SPTBN1, DDX54, MRPL46, MORF4L2, CDC20, MYBBP1A, NOC4L, UGDH, EXOSC6, SLC7A5, PALLD, PRDX5, POLR2A, MBD3, USP39, MAD2L1, PNO1, MTHFD1, UBAP2L, RECQL, PAICS, DIAPH1, RBM28, MCM7, ANLN, NOP14, CCDC137, POLR3A, SP100, FAM50A, DHRS2, FDXR, ACAT1, KDM2A, CLTC, TCERG1, RNMT, NUP35, RPS9, H1-0, ARL2, PPP1R10, ADNP, USP36, PPIB, SART1, KLC2, P3H1, FLG, DHX36, GFM1, TXNDC5, MOV10, ATP6V1A, GTF3C5, FTSJ3, NCBP3, DHX15, EIF3F, DHCR7, RPS8, ATP5F1C, PDIA3, SRSF7, TFRC, SMC2, NUF2, SEPTIN2, PDCD11, TUBB6, GOT2, POLR2H, DARS1, PBK, ATAD2, ACTN1, PFDN2, KPNA2, DDX47, DDOST, ANXA2, IKBIP, DDX3X, XRCC5, UQCRC2, WDR46, GMPPB, SRRT, ARHGEF2, TERF2, NRF1, LMAN2, FLNC, PRRC2A, PDXDC1, CENPF, FYTTD1, NIFK, ADSL, CORO1C, ARGLU1, LDHB, SERBP1, DYNC1H1, M6PR, MTPN, GTF2H4, PODXL, SPTAN1, NPM1, NECTIN2, IARS1, SHCBP1, XPO5, OIP5, DDX27, PRIM1

Column: 41598_2025_29460_MOESM2_ESM.xlsx-genes_regulation-Unnamed_1
Genes (61): MRPL46, M6PR, MASTL, RPS6KA3, VDAC3, PRIM1, YBX1, SFPQ, XAB2, STOML2, SGPL1, MAD2L1, H2BC12, CEP76, H4C16, GTF2E2, MAST2, SMU1, SNRNP27, CKAP4, GTF2B, DNM1, MTPN, PHGDH, OIP5, DIAPH1, PBK, H2BC26, YES1, C19orf53, POLR2K, FHL2, NUP35, INTS6L, ARHGEF2, RBMXL1, PRRC2A, FANCD2, NONO, ECT2, ATP6V1A, PRKAA1, TOP3A, DHX36, DNM2, RBM7, SMARCD1, DUSP3, TERF2, RPS6KA1, SAMHD1, DNM3, UBE4A, KLC2, S100A10, ARL2, H2AX, INTS6, ATAD3A, MAP1B, PWWP2A

Column: 41598_2025_29460_MOESM2_ESM.xlsx-genes_regulation-Unnamed_4
Genes (19): PPP1R21, KIFC1, ATAD2, FLG, IDH3A, SMARCA2, CDC20, NOP53, CENPF, SAMHD1, KIF22, RRM2, TERF2, ARVCF, TOMM20, MOV10, DNTTIP2, SERPINC1, C2

Column: 41598_2025_29460_MOESM2_ESM.xlsx-genes_regulation-Unnamed_7
Genes (219): RPS3, RRM2, SGPL1, SNAP29, AGK, MSN, DDX50, ADSL, SUGP2, PPP1R13L, RAC1, EIF3G, RRM2B, NOL8, CENPF, RPS4X, DDX18, PPIB, NOMO1, MEPCE, MCM4, PRDX5, LRRC59, LMAN2, P3H1, SPTAN1, MDH2, ATP5PO, USP39, MAPK3, MORF4L2, RANBP2, CFDP1, POTEI, CMTM6, CS, RPN1, ARCN1, COPB2, PHB1, MLEC, HSPA9, CAP1, COPB1, LDHB, DLAT, ACLY, SRRT, TXNDC5, AP1B1, GTF3C5, HSPA5, TCERG1, DDX21, PODXL, COPA, FARSB, ESYT1, GPHN, TUBB3, ACTG2, SHCBP1, APOE, FDFT1, USP36, ANXA2, EXOC5, HADHA, MAPK1, ACTG1, KDM2A, DAZAP1, SIN3A, SNRNP27, HSDL2, P4HA2, ATP5F1B, ACTB, GLS, SMARCA2, PLEC, NRF1, C3, SLC25A5, NNMT, COX6C, RPS9, AIMP1, PABPC4, POLR2A, OCIAD1, DHCR7, HSP90B1, PFDN2, UBE4A, VDAC2, DNAJA3, MBD3, TMED10, SMC3, CLTC, KIFC1, RPLP0, PPP1R10, COL1A1, ACTBL2, RALB, TK1, TUBB6, FTSJ3, TMEM97, ATP1A1, MRPL46, FDXR, RGPD6, EEF1D, GFM1, ACAT1, EIF3L, COPG1, HSPD1, RAB11B, RRS1, P4HB, DYNC1H1, KRT35, SEC24C, ATP5F1C, ARFGAP1, ITGA3, MCM6, ORC1, NME1, RAB6A, PNN, HLTF, CDC73, ACTN1, EIF3F, RSL1D1, PRDX4, IRF2BPL, H2AC8, RAB6B, RALA, WDHD1, EEF1A1, CKB, GOT2, KRT75, HSPE1, RPS6, SLC25A6, IARS1, CCT5, CTPS1, RDX, RAB35, ACTA2, DARS1, GALNT2, HADHB, GPATCH4, KRT8, TUBA4A, H2AC6, NOL6, PSIP1, TIMCC, NNT, G6PD, CKAP4, UBAP2L, NDUFB3, IKBIP, VDAC1, SMARCA4, PPP3R1, OAT, MYO1C, PDIA3, H2AC25, COL12A1, CAPZA1, KRT18, ACAA2, MRPL44, MRPL45, EXOSC10, GTF2I, MAP1B, RACGAP1, AP2B1, PDXDC1, KIF22, MTREX, UBTF, NAE1, FLNC, HK1, SND1, DDX52, INCENP, TUFM, MCM5, DDOST, RRBP1, IRF2BP1, ATAD3A, ITGB1, SEPTIN2, PHB2, EZR, CCN1, ATP5F1A, TXNDC17, LRPPRC, SSR1, GMPPB

Column: 41598_2025_29460_MOESM2_ESM.xlsx-genes_regulation-Unnamed_10
Genes (342): SND1, MYH11, ATP5F1B, SMARCA2, GLS, NPM1, DKC1, PSPC1, FXR1, YES1, APEX1, FYTTD1, NOL6, TUBA3C, TCEA1, SNAP29, ARFGAP1, TKT, UTP6, ACTBL2, NCBP3, SRRT, ACTB, EIF3B, SPTBN1, DHX15, EXOSC10, WDR46, H2AC6, KRT18, ACTN2, CT45A3, HSPA9, MAD2L1, SLC7A5, VPS4B, ADAR, RPS4X, RBM7, EZHIP, POP7, DDX52, EEF1D, NCKAP1, ITGA3, CDH2, MYH14, ATP5F1C, H2AC25, POTEI, UBA1, FLNC, RPS19, SLC25A5, MYH10, FARSB, S100A10, DDX18, PYGM, PABPC4, FUBP1, PPIE, FXR2, DDX27, RAB11B, GPATCH11, ESYT1, DDX39A, RNMT, EEF1A1, TP53BP1, HAT1, PLEC, METTL1, NRDC, VDAC3, ATP5F1A, NUP35, KRT8, HADHA, EIF3H, NES, PSIP1, CHD4, DNM1, SRSF7, PCMT1, RFC2, GTF3C1, HSPD1, NNT, AP2A1, CORO1C, SEPTIN9, PYGB, COPB1, CPSF1, DHX36, SF3B1, TFRC, PRDX4, USP39, TOMM20, RNPS1, SMC3, CAP1, SLC25A6, RPS11, CT45A7, RPS3, PHB2, SIN3A, VDAC1, CMTM6, DDX39B, BAZ2A, RBM12, LRPPRC, DDX5, HSP90B1, CSTF1, MSN, TLN1, MTREX, SMARCA4, ITGB1, MAK16, FDFT1, MDH2, STMN1, NOP53, CLTC, CDK11B, AHNAK, ATP6V1A, SRSF6, EIF3F, DDX21, CUL4B, USP42, EIF3L, XRCC5, HSPE1, DUS3L, RSL1D1, NECTIN2, SMU1, CSDE1, ANXA2, POLR1C, CDC73, XRCC6, HNRNPA3, MACROH2A1, ACSL3, TUBA1A, TCERG1, RAC1, SPTAN1, CCDC137, MORF4L2, DIS3, MYH9, NIFK, ACTN4, IRF2BP1, HEATR1, IGF2R, SLX4, CT45A5, DDX3X, EZR, PAPSS1, PRKDC, C4A, UTP18, DNTTIP2, RBM28, NUCLEOLIN, PHB1, AIMP1, IARS1, NOP2, VDAC2, FASN, SART1, EIF4G2, RRP1B, RPS6, CT45A9, PPP1R13L, SFPQ, DRAP1, HSD17B4, RRP12, HIP1R, ACAT1, CCAR2, POLR2H, GTF2H4, SEC24C, PABPC1, DARS1, RPS9, SNU13, IQGAP1, DDX1, YBX1, CHTF18, EXOSC6, PPME1, DNM2, NUF2, ARCN1, MYL6, EXOSC4, PARP1, UTP20, FLNB, COPA, PWWP2A, ARPC4, TUBA3D, UBR7, NOL8, PNO1, THRAP3, ACTA2, CT45A1, ARGLU1, ACAA2, UQCRC2, LRRC59, TUBB4B, GAR1, GTF3C5, RPLP0, MBD3, ACTN3, G6PD, GOT2, RDX, MYBBP1A, TPM2, SRSF5, MTHFD1, ATP5PO, SEPTIN2, VPS4A, RAB35, SNRPA, CS, DSN1, SSRP1, ACTN1, CHCHD3, CEBPZ, DNM3, FIGNL1, SRSF4, NSUN2, VIM, DDX50, SMC1B, RRS1, ACTG1, RBM6, DDX47, MCM5, SEPTIN7, DDX54, MRPL45, STOML2, SNRPB, WDR12, BMS1, COPB2, GTF2E2, RPS7, SNRPN, POLR2K, RRP9, CT45A10, PDLIM4, AGPS, RPS25, UBAP2L, HNRNPF, DIAPH1, POLR3A, DIABLO, ATP5ME, PDCD11, NONO, C11orf98, ATP1A1, CLP1, DHX29, PCNA, SUPT16H, NOC4L, CT45A2, PHGDH, NOP58, KRT35, SNRNP70, FLNA, TUFM, KRT75, U2AF2, MYO1C, CTNNA1, RPS8, NOP14, CT45A6, CAPZA1, FTSJ3, PAICS, TUBB, PALLD, TUBA4A, SNRPA1, DHRS2, EFTUD2, PNN, ACTG2, OCIAD1, ARL2, PRRC2A, NFIB, CT45A8, WDR18, H2AC8, DLAT, XAB2, PES1, SERBP1, XPO5, EIF3G, DYNC1H1, CCND2, DHX9

Column: 41598_2025_29460_MOESM2_ESM.xlsx-genes_regulation-Unnamed_13
Genes (197): MAGED2, H2AC20, SP100, AURKA, LMAN2, UGDH, KIF2C, MACROH2A1, IKBIP, KIFC1, H2AC21, CSDE1, SERPINC1, SMC4, PRDX1, NAMPT, CT45A9, NUSAP1, CMBL, HMGCS1, DHCR7, DDX39A, MCM2, APEX1, PAPSS2, NME1, U2AF2, NNMT, ANXA5, LDHB, WDHD1, HK1, H2AC6, PRIM1, NCAPD2, NCAPG, SYNGR2, FHL2, DDX39B, P4HB, RAN, HSD17B4, MYBBP1A, TK1, CTPS1, GMPPB, CCND2, KRT18, NME2, PRDX4, H2AC25, LMNA, PARP1, SMTN, HLTF, H1-5, SMC2, TPX2, SNU13, CDCA8, PPIE, MCM7, CT45A1, DDB1, TP53BP1, TUBB3, PAPSS1, CFDP1, MLEC, NCAPH, IFI16, H2BC26, NRF1, ARVCF, FYTTD1, C5, PALLD, DIS3, MEPCE, DDB2, NR2C2, PGRMC1, OAT, RRM2B, CMAS, RAB6B, P4HA2, DUSP3, ANLN, CT45A10, MKI67, H2AC19, TOP2A, HNRNPF, TKT, ACLY, H2BC12, PDIA3, AK1, PCNA, TOP2B, FDXR, ORC1, PBK, GTF2I, CT45A3, TMEM97, CHTF18, CT45A2, CKB, RRP9, ARPC4, DDX1, NECTIN2, POLR2A, NSUN2, CUL4B, IMPDH2, DNMT1, XRCC5, H1-2, AGPS, ATL1, XRCC6, KPNA2, WDR18, FDFT1, CT45A7, ADNP, C19orf53, GALNT2, ATAD2, IRF2BPL, FANCD2, HAT1, CDH2, RGPD6, RANBP2, MAPK1, TXNDC17, HSPA5, RNMT, H4C16, RECQL, ADSL, CT45A5, H1-0, MCM3, AURKB, MCM4, KIF23, NOP2, CT45A8, EXOSC4, HEATR1, USP36, PPME1, AGL, SRM, RAB6A, DHRS2, MCM6, STMN1, NUP210, INCENP, MDC1, H1-10, TIMELESS, SMARCD1, MAPK3, MOV10, PGD, ENO1, PRKDC, EIF3H, COL1A1, H1-1, H2AX, H3-3B, MCM5, TFRC, UBA1, NES, TUBB6, COL12A1, UBTF, H2AC8, RACGAP1, CT45A6, FAM50A, ACSL3, MAGED1, KLC2, SHCBP1, PRDX5, CCT5, CTDSPL2
